Source: Rummagene, which extracts columns of genes from supplementary tables. Genes are given as human symbols even where the study used another organism, and not in the table's order.

Genes (16): CHST4, CYP1A2, CYP2A6, CYP2E1, GSTM1, GSTT1, IL6R, MTHFR, NAT1, NAT2, OGG1, PARP1, SULT1C2, UGT1A10, UGT2B11, XRCC1
Column: 40249_2018_Article_434.nxml--Gene
Caption: risk associated with polymorphisms or expression profiles of 18 distinct genes, summarized in Table **3**  Genetic risk factors for CCAOGG1PARP-1XRCC1IL-6RCHST4CYP1A2CYP2A6CYP2E1GST01GST02GSTM1GSTT1MTHFRNAT1NAT2SULT1C1UGT1A10UGT2B11

Paper: PMC5956617
